Paper: PMC6876571 (part 2 of 2)
Gene lists read by software from the paper's tables and supplementary files (Rummagene). Names were converted to human gene symbols, whatever the organism studied; row order is not kept.

Column: 41467_2019_13235_MOESM7_ESM.xlsx-Feuil1-Ensembl_Gene_ID; 41467_2019_13235_MOESM4_ESM.xlsx-Feuil1-Ensembl_Gene_ID
Caption: and B-repeats and proper chromosomal localization and focal accumulation of Xist (the C- and E-repeats)13,2**4**  Supplementary Data 4
Genes (1900): A1CF AANAT ABT1 ACAA2 ACIN1 ACTL6A ADARB1 ADARB2 ADD1 ADK ADNP AEBP2 AFF4 AHDC1 AHNAK AHR AKAP8 AKAP8L ALDH18A1 ALDH6A1 ALDOA ALDOB ALDOC ALG13 ALKBH5 ALX1 ANAPC2 ANKHD1 ANP32A ANXA1 ANXA11 ANXA13 ANXA2 ANXA4 ANXA6 ANXA7 ANXA9 APEH APOBEC3B APOBEC3C APOBEC3F APTX AQR ARCN1 ARF1 ARHGEF1 ARID3A ARL6IP4 ARNT ARNT2 ASCC1 ASCC3 ASCL2 ASCL4 ASF1A ASS1 ATF1 ATF2 ATF3 ATF4 ATF6 ATF7 ATMIN ATOH1 ATOH7 ATP5F1A ATP5F1C ATXN2 ATXN2L BACC1 BACH1 BAG4 BARHL2 BARX1 BARX2 BATF BATF2 BATF3 BBX BCCIP BCL11A BCL6 BCL6B BHLHE40 BHLHE41 BLM BMAL1 BMAL2 BMI1 BMS1 BNIP3 BOLA1 BOP1 BRCA1 BRD9 BRIP1 BST2 BTF3 BUD13 BYSL BZW1 C11orf68 C14orf93 C19orf47 C1orf35 C1orf52 CALR CAMTA2 CAPRIN1 CARHSP1 CARTPT CASC3 CAST CBFB CBLL1 CBLL2 CBX2 CBX4 CBX5 CBX7 CBX8 CCAR1 CCDC124 CCDC137 CCDC47 CCDC59 CCDC71 CCDC86 CCDC9 CCT3 CCT4 CCT6A CD36 CDC40 CDC42EP4 CDC5L CDCA5 CDK13 CDK8 CDK9 CDX1 CDX2 CDX4 CEBPE CEBPG CEBPZ CELF1 CELF2 CELF3 CELF4 CELF5 CELF6 CENPA CHAF1A CHAF1B CHCHD1 CHD1 CHD1L CHD2 CHD9 CHERP CHLSN CHRAC1 CIRBP CISD2 CKAP4 CLK3 CLNS1A CLOCK CNBP CNOT1 CNOT4 COL14A1 COPS2 COPS3 COPS4 CORO1A CPEB3 CPEB4 CPNE3 CPSF4 CPSF4L CPSF6 CPSF7 CPXCR1 CREB1 CREB3 CREB3L1 CREB3L2 CREB3L4 CREB5 CREBZF CREM CRX CRY1 CRY2 CS CSDC2 CSDE1 CSNK1D CSNK1E CSRP1 CSTF1 CSTF2 CSTF2T CSTF3 CTCF CTCFL CTNNA1 CUL1 CUL2 CUL3 CUL4A CUL4B CUL5 CWC15 CWC22 CXXC1 DACH1 DACH2 DAP3 DAZ2 DAZ3 DAZ4 DAZAP1 DBP DBR1 DCAF13 DCD DCN DCP1A DDB1 DDIT3 DDX1 DDX10 DDX17 DDX18 DDX19A DDX19B DDX20 DDX21 DDX23 DDX27 DDX28 DDX31 DDX3X DDX3Y DDX4 DDX41 DDX42 DDX43 DDX46 DDX47 DDX49 DDX5 DDX50 DDX51 DDX53 DDX54 DDX55 DDX59 DDX6 DDX60 DEK DEPDC1 DEPDC1B DEPDC5 DEPDC7 DHX15 DHX30 DHX33 DHX35 DHX37 DHX38 DHX40 DHX57 DHX58 DHX8 DIAPH1 DICER1 DIDO1 DKC1 DLX1 DLX2 DLX3 DLX4 DLX5 DLX6 DMC1 DMRT1 DMRT3 DMRTA1 DMRTB1 DMRTC2 DMTF1 DNAAF9 DNAJC1 DNAJC17 DNAJC2 DND1 DNM1 DNMT3A DNTTIP2 DPF1 DPF2 DPF3 DR1 DRAP1 DSP DUS3L DUSP11 DUSP12 DUT DVL1 DVL2 DVL3 DYNC1H1 DYNC1LI1 DZIP1L DZIP3 E2F3 E2F6 E2F8 E4F1 EAF1 EAF2 EBF1 EBF3 EBF4 EBNA1BP2 EDF1 EED EFTUD2 EGR1 EGR2 EGR3 EHF EIF4A1 EIF4ENIF1 EIF6 ELAC2 ELAPOR1 ELAVL1 ELAVL2 ELAVL3 ELAVL4 ELF1 ELF2 ELF3 ELF4 ELF5 ELK1 ELK3 ELK4 ELL3 EMG1 ENO1 ENO2 ENO3 ENOX1 ENOX2 EP400 EPAS1 EPC1 ERAL1 ERCC6 ERCC6L ERF ERG ERH ERI1 ERI3 ESR1 ESR2 ESRP1 ESRP2 ESRRA ESRRG ETS1 ETS2 ETV1 ETV4 ETV5 ETV6 ETV7 EXOC2 EXOSC10 EXOSC6 EXOSC9 EZH1 EZH2 EZR FAM120A FAM120C FAM133B FAM170A FAM171B FAM32A FANCM FARSA FARSB FASN FASTKD1 FASTKD2 FASTKD3 FASTKD4 FASTKD5 FCF1 FDPS FERD3L FEZF2 FIP1L1 FKBP3 FKBP4 FLI1 FLNA FLYWCH2 FMNL2 FNDC3A FNDC3B FOS FOSL1 FOSL2 FOXA1 FOXA3 FOXB1 FOXC2 FOXD4L6 FOXJ2 FOXM1 FOXN2 FOXN3 FOXN4 FOXO3 FOXO4 FOXP1 FOXP2 FOXP3 FOXP4 FOXR2 FOXS1 FSAF1 FSCN1 FTSJ3 FUBP3 FUS FXR2 FYTTD1 G3BP1 G3BP2 GABPB1 GADD45A GADD45B GADD45G GANAB GAPDH GAR1 GATA1 GATA2 GATA3 GATAD1 GATAD2A GCK GCM1 GCM2 GDI2 GEMIN5 GLI1 GLI3 GLIS3 GLRX3 GMEB1 GNL2 GNL3 GNL3L GON4L GOT2 GPATCH4 GPATCH8 GPS2 GRB2 GRHL2 GRHL3 GRN GRWD1 GTF2E2 GTF2F1 GTF2F2 GTF2IRD2 GTPBP1 GTPBP10 GTPBP4 H1-0 H1-10 H1-7 HADHB HAND1 HAND2 HAT1 HCFC1 HDAC1 HDAC10 HDAC11 HDAC3 HDAC4 HDAC5 HDAC6 HDGF HEATR1 HEATR6 HELLS HELQ HERC5 HES2 HESX1 HEY1 HEY2 HEYL HFM1 HHEX HIF1A HIF3A HINFP HK1 HK2 HLF HLX HMBOX1 HMG20A HMG20B HMGA1 HMGB1 HMGB2 HMGB3 HMGB4 HMGN1 HMGN2 HMGN5 HMX2 HNRNPA0 HNRNPA1 HNRNPA2B1 HNRNPA3 HNRNPAB HNRNPC HNRNPD HNRNPF HNRNPH1 HNRNPH2 HNRNPH3 HNRNPK HNRNPM HNRNPU HNRNPUL1 HOPX HOXA1 HOXA10 HOXA2 HOXA3 HOXA5 HOXA6 HOXA9 HOXB1 HOXB13 HOXB5 HOXB6 HOXB7 HOXB9 HOXC10 HOXC11 HOXC4 HOXC9 HOXD10 HOXD12 HOXD3 HP1BP3 HR HSD17B10 HSF1 HSF2 HSF5 HSP90AA1 HSP90AB1 HSPA8 HSPA9 HSPBAP1 HSPD1 HTATSF1 HTR7 ID1 ID2 IFI16 IFIH1 IFIT2 IFIT5 IGF2BP3 IKZF1 IKZF2 IKZF3 IKZF5 ILF2 ILF3 IMMT IMP3 ING2 ING4 ING5 IPO5 IQCN IRF2 IRF3 IRF4 IRF5 IRF6 IRF8 ISG20L2 ISL1 ISX ISY1 JARID2 JMJD4 JMJD6 JUN JUNB KAT2B KAT5 KCMF1 KCTD12 KDM1A KDM4C KHDRBS2 KHDRBS3 KIF1C KIN KLF10 KLF11 KLF12 KLF15 KLF17 KLF3 KLF4 KLF6 KLF7 KLF9 KLHDC3 KPNA2 KRR1 KRT18 KRTAP5-9 KTN1 LARP1 LARP1B LARP4 LARP4B LARP6 LARP7 LAS1L LBR LCOR LCORL LDHA LDHB LDHC LDHD LEF1 LGALS3 LHX4 LHX5 LHX6 LHX8 LHX9 LIN28A LIN28B LLPH LMX1A LMX1B LRP1 LRPPRC LRRC59 LSM1 LSM10 LSM11 LSM14B LSM3 LSM4 LSM5 LSM6 LSM7 LTA4H LUC7L2 LUC7L3 LYAR MAEL MAFG MAGOH MAK16 MAMSTR MAP3K12 MAP4 MAPRE1 MAX MAZ MBD3 MBD4 MBNL1 MBNL2 MBNL3 MCAT MCM2 MCM7 MDH2 MECP2 MED1 MED15 MED17 MED4 MEF2A MEF2C MEF2D MEIS2 MEN1 MEOX1 MEOX2 MEPCE MESP1 MESP2 MEX3D MFAP1 MGMT MIER1 MIER2 MIF4GD MITF MIXL1 MKRN2 MKRN3 MKX MLLT3 MLX MNT MORF4L1 MORF4L2 MOV10 MPHOSPH10 MPO MRPL28 MRPL39 MRPL44 MRPL54 MRPS17 MRPS21 MRPS23 MRPS26 MRPS31 MRRF MRTFA MRTFB MRTO4 MSC MSI2 MSX2 MTA1 MTA2 MTA3 MTDH MTF1 MTHFSD MTNR1A MTO1 MTPAP MTREX MXD1 MXD3 MXD4 MXI1 MYBL1 MYCN MYEF2 MYF6 MYH9 MYNN MYOCD MYOG MZF1 NAA15 NAF1 NAP1L1 NAP1L2 NAP1L3 NASP NAT10 NCBP1 NCBP2 NCOA1 NCOA2 NCOA3 NCOR1 NDUFV3 NEUROD1 NEUROD6 NEUROG1 NEUROG3 NFAT5 NFATC1 NFATC3 NFE2 NFE2L1 NFE2L2 NFIA NFIB NFIC NFIL3 NFIX NFKB1 NFRKB NFYA NFYB NGDN NGRN NHLH1 NHP2 NIP7 NIPBL NKAP NKRF NKX2-5 NLRP11 NMD3 NME1 NOC2L NOC4L NOL10 NOL11 NOL12 NOL6 NOL7 NOL8 NOLC1 NONO NOP14 NOP16 NOP2 NOP56 NOP58 NOSIP NOVA1 NPAS2 NPM1 NPM2 NPM3 NR0B1 NR0B2 NR1D1 NR1D2 NR1H2 NR1H3 NR1H4 NR1I2 NR1I3 NR2C1 NR2C2 NR2E1 NR2E3 NR3C1 NR3C2 NR4A1 NR4A2 NR5A1 NR5A2 NRF1 NSA2 NSD1 NSUN2 NSUN5 NUCKS1 NUCLEOLIN NUDT16L1 NUDT21 NUFIP1 NUP42 NUSAP1 NVL NXF1 OASL OIP5 OLIG3 ONECUT2 OPN4 OSR2 OTUD4 OTX1 OTX2 OVOL1 OVOL2 P4HB PA2G4 PABPC5 PABPN1 PAM PARP12 PATL1 PAX3 PAX4 PAX6 PAX7 PAX8 PBRM1 PBX3 PBX4 PCBP1 PCBP2 PCBP3 PCBP4 PCDHGA9 PCF11 PCGF6 PDAP1 PDE1B PDE1C PDE3A PDE3B PDE4B PDE4C PDE4D PDE6A PDE6B PDE6G PDE7A PDIA3 PDIA4 PDS5B PEBP1 PEF1 PEG10 PER1 PER3 PES1 PFKL PFKM PFKP PFN1 PGAM2 PGK1 PGK2 PHB1 PHB2 PHC1 PHC2 PHF21A PHF5A PHF6 PHF8 PIN4 PITX1 PITX2 PIWIL2 PIWIL4 PKNOX1 PLEK PLEKHA4 PLXNA1 PLXNA4 PMS1 PNN PNO1 PNPT1 POGK POGZ POLD1 POLDIP3 POLE3 POLE4 POLR1G POLR2A POLR2B POLR2G POLR2L POLRMT POP1 POP7 POU2F1 POU2F2 POU4F3 POU6F1 PPAN PPARA PPARD PPARG PPARGC1B PPHLN1 PPIA PPIB PPIC PPID PPIE PPIG PPIL4 PPM1G PPP1CC PPRC1 PRDM1 PRDM10 PRDM14 PRDM15 PRDM4 PRDM7 PRDX1 PREB PRKRA PRMT1 PRMT6 PRMT7 PRMT8 PRP4K PRPF3 PRPF38A PRPF38B PRPF40A PRPF6 PSMC1 PSMD12 PSMD4 PSPC1 PTBP1 PTBP2 PTCD1 PTCD2 PTCD3 PTGDS PTPN1 PUM1 PURA PURB PURG PUS7 PWP2 QKI R3HDM1 R3HDM2 RAD18 RAD54L RADX RAG1 RALY RALYL RAMAC RAN RAPGEF3 RAPGEF4 RAPGEF5 RARA RARB RAVER1 RB1 RBBP4 RBBP6 RBBP7 RBM10 RBM11 RBM12 RBM12B RBM14 RBM15 RBM15B RBM18 RBM19 RBM22 RBM23 RBM24 RBM25 RBM26 RBM28 RBM33 RBM34 RBM4 RBM41 RBM42 RBM45 RBM46 RBM47 RBM4B RBM5 RBM6 RBM7 RBM8A RBMS1 RBMS2 RBMS3 RBMX RBMX2 RBMXL2 RBMY1A1 RBMY1F RBPJ RBPMS RC3H2 RCC1 RCOR3 RDX RECQL RECQL5 REL RELA RELL2 REPIN1 REST RFX2 RFX3 RFX4 RFX5 RFX6 RFXANK RGS11 RGS6 RGS7 RGS9 RHOXF1 RHOXF2 RLF RNF113A RNF113B RNF114 RNF125 RNF138 RNF166 RNF2 RNF20 RNF34 RNF40 RNPC3 RNPS1 ROCK2 RORA RORC RPA2 RPA4 RPF1 RPF2 RPGR RPL17 RPL27A RPL35A RPL36 RPL36A RPL37A RPL5 RPN1 RPP25 RPP30 RPS19BP1 RPS21 RPS27L RPS28 RPS6KA5 RPUSD2 RPUSD3 RPUSD4 RRP1 RRP12 RRP36 RRP7A RRP8 RSRC2 RTF1 RTN4 RUVBL1 RUVBL2 RXRA RXRG S100A16 S100A4 SAFB SAFB2 SALL2 SALL4 SAMD4B SAMSN1 SAP18 SARNP SART3 SATB1 SATB2 SBDS SCAPER SCG3 SCMH1 SCML4 SEC23IP SEC61B SEC63 SECISBP2L SEMA4A SEPTIN1 SEPTIN10 SEPTIN2 SEPTIN3 SEPTIN4 SEPTIN5 SEPTIN6 SEPTIN7 SEPTIN8 SERBP1 SERPINH1 SET SETBP1 SETD3 SETD4 SETD5 SETD6 SETDB1 SETDB2 SF1 SF3A1 SF3A3 SF3B2 SF3B4 SFPQ SHOX2 SHPRH SIM2 SIRT1 SIRT4 SIX1 SIX2 SIX4 SKIL SLBP SLC16A3 SLC22A4 SLC25A11 SLC25A5 SLC39A10 SLC3A2 SLTM SMAD1 SMAD3 SMAD4 SMAD5 SMAD9 SMARCA5 SMARCC1 SMARCC2 SMARCD1 SMARCD2 SMARCD3 SMARCE1 SMC1A SMC1B SMC3 SMG5 SMG6 SMG7 SMNDC1 SMYD1 SMYD2 SMYD3 SMYD4 SNAI1 SNAI2 SNAI3 SND1 SNIP1 SNRNP35 SNRNP40 SNRNP70 SNRPA SNRPA1 SNRPB SNRPB2 SNRPC SNRPD1 SNRPD2 SNRPE SNRPF SNRPG SNRPN SNW1 SOHLH2 SORBS2 SOX10 SOX14 SOX15 SOX2 SOX30 SOX5 SOX6 SOX7 SP1 SP100 SP110 SP140 SP2 SP3 SP4 SP6 SPATS2 SPATS2L SPDEF SPEN SPIB SPIC SPTBN1 SRBD1 SRCAP SREBF1 SRFBP1 SRP14 SRP19 SRP54 SRPK1 SRPK2 SRRM1 SRRT SRSF1 SRSF10 SRSF11 SRSF12 SRSF2 SRSF3 SRSF4 SRSF5 SRSF6 SRSF7 SRSF8 SRSF9 SSH2 SSH3 SSRP1 ST18 STAT1 STAT2 STAT3 STAT4 STAT5A STAT5B STAT6 STAU1 STAU2 STIP1 STRAP STXBP1 SUB1 SUCLG1 SUMO1 SUPT4H1 SUPT5H SUPT6H SUPV3L1 SUV39H1 SUV39H2 SUZ12 SYF2 SYNCRIP TAF6L TAL2 TARBP2 TARDBP TAX1BP1 TBCA TBL1X TBL2 TBL3 TBR1 TBX10 TBX15 TBX18 TBX20 TBX3 TBX6 TCEAL8 TCERG1 TCF12 TCF25 TCF3 TCF4 TCOF1 TCP1 TDRD10 TDRD3 TDRD9 TDRKH TEAD1 TEAD2 TEAD3 TEAD4 TEF TENT5A TERF1 TERF2IP TES TFAM TFAP2A TFAP4 TFB1M TFB2M TFCP2 TFDP1 TFDP2 TFDP3 TFEB TFEC TFRC TGIF1 TGIF2 TGIF2LX TGIF2LY THAP1 THAP10 THAP11 THAP2 THAP4 THAP5 THAP6 THAP7 THAP8 THRA THRAP3 THRB THUMPD1 TIA1 TIAL1 TIGD4 TIGD6 TIGD7 TIMELESS TIPIN TLX2 TLX3 TMPO TMSB4X TNP1 TNRC6A TNS1 TOE1 TOP3B TOX TOX2 TOX4 TP53 TP63 TP73 TPD52L2 TPI1 TPT1 TRA2A TRAFD1 TRAP1 TRIM23 TRIM25 TRIM28 TRIM32 TRIM56 TRIP6 TRIT1 TRMT1 TRMT2A TRPS1 TRUB2 TSC22D1 TSC22D2 TSC22D3 TSC22D4 TSHZ3 TSLIG3A TSLIG3B TSNAX TSR1 TUT1 TUT4 TUT7 TWF2 TXN U2AF1 U2AF1L4 U2AF2 UBAP2L UBC UBE2K UBE2O UCHL5 UHMK1 UNKL UPF2 UPF3A UPF3B USF1 USF2 USO1 USP10 USP36 USP39 UTP14A UTP15 UTP23 UTP3 UTY VAX2 VCP VCX VDR VENTX VPS72 VSX1 VSX2 WBP11 WDR3 WDR33 WDR36 WDR5 WDR6 WDR75 WT1 WTAP XBP1 XPA XPO5 XRCC5 XRCC6 YEATS4 YTHDC2 YTHDF1 YTHDF2 YTHDF3 YWHAB YWHAG YWHAQ YY1 ZBED1 ZBED2 ZBED4 ZBP1 ZBTB1 ZBTB10 ZBTB11 ZBTB16 ZBTB20 ZBTB24 ZBTB25 ZBTB26 ZBTB32 ZBTB35 ZBTB37 ZBTB38 ZBTB40 ZBTB43 ZBTB44 ZBTB45 ZBTB46 ZBTB47 ZBTB48 ZBTB5 ZBTB6 ZBTB7A ZBTB7B ZC3H10 ZC3H11A ZC3H14 ZC3H15 ZC3H18 ZC3H7A ZC3H7B ZC3H8 ZC3HAV1 ZCCHC13 ZCCHC14 ZCCHC17 ZCCHC24 ZCCHC7 ZCCHC8 ZCCHC9 ZCRB1 ZDHHC11 ZDHHC19 ZEB1 ZEB2 ZFC3H1 ZFHX3 ZFP2 ZFP28 ZFP3 ZFP36 ZFP36L1 ZFP37 ZFP64 ZFP91 ZFPM2 ZFR ZFYVE26 ZGPAT ZHX1 ZHX2 ZHX3 ZIC3 ZIC4 ZIK1 ZIM3 ZKSCAN1 ZKSCAN2 ZKSCAN3 ZKSCAN4 ZMAT1 ZMAT2 ZMAT3 ZMAT4 ZMAT5 ZMYM3 ZNF10 ZNF101 ZNF114 ZNF124 ZNF132 ZNF133 ZNF134 ZNF136 ZNF138 ZNF146 ZNF148 ZNF155 ZNF16 ZNF165 ZNF169 ZNF174 ZNF175 ZNF177 ZNF18 ZNF180 ZNF182 ZNF184 ZNF189 ZNF19 ZNF195 ZNF2 ZNF20 ZNF200 ZNF202 ZNF205 ZNF207 ZNF212 ZNF213 ZNF219 ZNF22 ZNF221 ZNF223 ZNF224 ZNF225 ZNF226 ZNF227 ZNF23 ZNF230 ZNF232 ZNF234 ZNF239 ZNF24 ZNF248 ZNF25 ZNF250 ZNF253 ZNF254 ZNF256 ZNF257 ZNF26 ZNF260 ZNF263 ZNF264 ZNF266 ZNF267 ZNF268 ZNF273 ZNF274 ZNF276 ZNF277 ZNF281 ZNF286A ZNF287 ZNF296 ZNF3 ZNF30 ZNF300 ZNF302 ZNF304 ZNF317 ZNF32 ZNF320 ZNF324 ZNF326 ZNF329 ZNF331 ZNF333 ZNF334 ZNF335 ZNF337 ZNF33A ZNF33B ZNF34 ZNF341 ZNF343 ZNF345 ZNF346 ZNF350 ZNF354A ZNF366 ZNF367 ZNF37A ZNF384 ZNF385A ZNF385B ZNF385D ZNF391 ZNF394 ZNF396 ZNF398 ZNF404 ZNF408 ZNF41 ZNF410 ZNF414 ZNF415 ZNF416 ZNF418 ZNF419 ZNF423 ZNF425 ZNF426 ZNF428 ZNF432 ZNF433 ZNF439 ZNF44 ZNF440 ZNF444 ZNF446 ZNF449 ZNF451 ZNF454 ZNF460 ZNF461 ZNF462 ZNF468 ZNF471 ZNF473 ZNF483 ZNF484 ZNF486 ZNF488 ZNF490 ZNF496 ZNF497 ZNF500 ZNF503 ZNF511 ZNF512 ZNF512B ZNF513 ZNF517 ZNF518A ZNF519 ZNF521 ZNF524 ZNF529 ZNF530 ZNF536 ZNF540 ZNF541 ZNF543 ZNF544 ZNF548 ZNF549 ZNF550 ZNF551 ZNF554 ZNF555 ZNF556 ZNF557 ZNF558 ZNF559 ZNF560 ZNF561 ZNF562 ZNF563 ZNF564 ZNF566 ZNF567 ZNF569 ZNF57 ZNF570 ZNF571 ZNF572 ZNF573 ZNF576 ZNF577 ZNF578 ZNF580 ZNF581 ZNF582 ZNF585A ZNF586 ZNF587 ZNF592 ZNF593 ZNF595 ZNF596 ZNF597 ZNF598 ZNF599 ZNF606 ZNF607 ZNF610 ZNF611 ZNF616 ZNF619 ZNF621 ZNF622 ZNF624 ZNF625 ZNF626 ZNF627 ZNF638 ZNF639 ZNF641 ZNF646 ZNF649 ZNF652 ZNF653 ZNF655 ZNF658 ZNF662 ZNF670 ZNF671 ZNF672 ZNF677 ZNF679 ZNF680 ZNF684 ZNF687 ZNF688 ZNF689 ZNF69 ZNF695 ZNF696 ZNF697 ZNF699 ZNF70 ZNF701 ZNF706 ZNF71 ZNF710 ZNF711 ZNF718 ZNF738 ZNF74 ZNF747 ZNF750 ZNF75A ZNF75D ZNF763 ZNF764 ZNF765 ZNF768 ZNF77 ZNF770 ZNF772 ZNF774 ZNF778 ZNF783 ZNF786 ZNF79 ZNF790 ZNF791 ZNF792 ZNF8 ZNF800 ZNF808 ZNF821 ZNF823 ZNF827 ZNF829 ZNF83 ZNF830 ZNF839 ZNF843 ZNF846 ZNF875 ZNF92 ZNF93 ZNF98 ZRANB2 ZRSR2 ZSCAN1 ZSCAN12 ZSCAN16 ZSCAN2 ZSCAN20 ZSCAN21 ZSCAN22 ZSCAN29 ZSCAN5A ZUP1 ZXDC ZYX ZZZ3

Column: 41467_2019_13235_MOESM4_ESM.xlsx-Feuil1-Protein_name
Caption: spectrometry. Because Firre is a functionally important lncRNA that modulates higher-order nuclear architecture across chromosomes**1**  Supplementary Data 1
Genes (2083): A1CF AANAT AATF ABT1 ACAA2 ACIN1 ACTL6A ACTN4 ADARB1 ADARB2 ADD1 ADK ADNP AEBP2 AFF4 AGO1 AGO2 AGO3 AHDC1 AHNAK AHR AKAP17A AKAP8 AKAP8L ALDH18A1 ALDH6A1 ALDOA ALDOB ALDOC ALG13 ALKBH5 ALX1 ANAPC2 ANKHD1 ANP32A ANXA1 ANXA11 ANXA13 ANXA2 ANXA4 ANXA6 ANXA7 ANXA8L1 ANXA9 AP5Z1 APEH APOBEC3B APOBEC3C APOBEC3F APTX AQR ARCN1 ARF1 ARHGAP35 ARHGEF1 ARID3A ARL6IP4 ARNT ARNT2 ASCC1 ASCC3 ASCL2 ASCL4 ASF1A ASS1 ATF1 ATF2 ATF3 ATF4 ATF6 ATF6B ATF7 ATMIN ATOH1 ATOH7 ATP5F1A ATP5F1C ATXN2 ATXN2L BACC1 BACH1 BAG4 BARHL2 BARX1 BARX2 BATF BATF2 BATF3 BAZ2B BBX BCCIP BCL11A BCL6 BCL6B BHLHE40 BHLHE41 BLM BMAL1 BMAL2 BMI1 BMS1 BNIP3 BOLA1 BOP1 BRCA1 BRD9 BRIP1 BST2 BTF3 BUD13 BUD23 BYSL BZW1 C11orf68 C14orf93 C19orf47 C1orf35 C1orf52 CALR CAMTA2 CANX CAPRIN1 CARHSP1 CARTPT CASC3 CAST CAVIN1 CBFB CBLL1 CBLL2 CBX2 CBX4 CBX5 CBX7 CBX8 CCAR1 CCAR2 CCDC124 CCDC137 CCDC47 CCDC59 CCDC71 CCDC86 CCDC9 CCT3 CCT4 CCT6A CD36 CDC40 CDC42EP4 CDC5L CDCA5 CDK13 CDK8 CDK9 CDX1 CDX2 CDX4 CEBPE CEBPG CEBPZ CELF1 CELF2 CELF3 CELF4 CELF5 CELF6 CENPA CERS2 CERS3 CERS4 CERS6 CFAP20 CFAP65 CHAF1A CHAF1B CHCHD1 CHD1 CHD1L CHD2 CHD9 CHERP CHLSN CHRAC1 CHTOP CIRBP CISD2 CKAP4 CLK3 CLNS1A CLOCK CMSS1 CNBP CNOT1 CNOT4 COA6 COL14A1 COPS2 COPS3 COPS4 CORO1A CPEB1 CPEB2 CPEB3 CPEB4 CPNE3 CPSF4 CPSF4L CPSF6 CPSF7 CPXCR1 CREB1 CREB3 CREB3L1 CREB3L2 CREB3L4 CREB5 CREBZF CREM CRX CRY1 CRY2 CS CSDC2 CSDE1 CSNK1D CSNK1E CSRP1 CSTF1 CSTF2 CSTF2T CSTF3 CTCF CTCFL CTIF CTNNA1 CUL1 CUL2 CUL3 CUL4A CUL4B CUL5 CWC15 CWC22 CXXC1 DACH1 DACH2 DAP3 DAZ2 DAZ3 DAZ4 DAZAP1 DBP DBR1 DCAF13 DCD DCN DCP1A DDB1 DDIT3 DDX1 DDX10 DDX17 DDX18 DDX19A DDX19B DDX20 DDX21 DDX23 DDX24 DDX27 DDX28 DDX31 DDX39A DDX3X DDX3Y DDX4 DDX41 DDX42 DDX43 DDX46 DDX47 DDX49 DDX5 DDX50 DDX51 DDX52 DDX53 DDX54 DDX55 DDX59 DDX6 DDX60 DEK DEPDC1 DEPDC1B DEPDC5 DEPDC7 DEPTOR DHX15 DHX16 DHX30 DHX33 DHX35 DHX36 DHX37 DHX38 DHX40 DHX57 DHX58 DHX8 DIAPH1 DICER1 DIDO1 DKC1 DLX1 DLX2 DLX3 DLX4 DLX5 DLX6 DMC1 DMRT1 DMRT3 DMRTA1 DMRTB1 DMRTC2 DMTF1 DNAAF9 DNAJC1 DNAJC17 DNAJC2 DND1 DNM1 DNMT3A DNTTIP2 DPF1 DPF2 DPF3 DR1 DRAP1 DSP DUS3L DUSP11 DUSP12 DUSP14 DUT DVL1 DVL2 DVL3 DYNC1H1 DYNC1LI1 DZIP1L DZIP3 E2F2 E2F3 E2F6 E2F8 E4F1 EAF1 EAF2 EBF1 EBF3 EBF4 EBNA1BP2 EDF1 EED EFTUD2 EGR1 EGR2 EGR3 EHF EHMT2 EIF3K EIF4A1 EIF4ENIF1 EIF6 ELAC2 ELAPOR1 ELAVL1 ELAVL2 ELAVL3 ELAVL4 ELF1 ELF2 ELF3 ELF4 ELF5 ELK1 ELK3 ELK4 ELL3 EMG1 ENO1 ENO2 ENO3 ENOX1 ENOX2 EP400 EPAS1 EPC1 ERAL1 ERCC6 ERCC6L ERF ERG ERH ERI1 ERI3 ESR1 ESR2 ESRP1 ESRP2 ESRRA ESRRG ETS1 ETS2 ETV1 ETV4 ETV5 ETV6 ETV7 EXOC2 EXOSC10 EXOSC6 EXOSC9 EZH1 EZH2 EZR FAM120A FAM120C FAM133B FAM170A FAM171B FAM32A FANCM FARSA FARSB FASN FASTKD1 FASTKD2 FASTKD3 FASTKD4 FASTKD5 FBL FCF1 FDPS FERD3L FEZF2 FIP1L1 FKBP3 FKBP4 FLI1 FLNA FLYWCH2 FMNL2 FNDC3A FNDC3B FOS FOSL1 FOSL2 FOXA1 FOXA3 FOXB1 FOXC2 FOXD4L6 FOXJ2 FOXM1 FOXN2 FOXN3 FOXN4 FOXO3 FOXO4 FOXP1 FOXP2 FOXP3 FOXP4 FOXR1 FOXR2 FOXS1 FRG1 FSAF1 FSCN1 FTSJ3 FUBP3 FUS FXR2 FYTTD1 G3BP1 G3BP2 GABPB1 GADD45A GADD45B GADD45G GANAB GAPDH GAR1 GATA1 GATA2 GATA3 GATAD1 GATAD2A GATAD2B GCK GCM1 GCM2 GCN1 GDI2 GEMIN5 GLI1 GLI3 GLIS3 GLRX3 GMEB1 GNL2 GNL3 GNL3L GON4L GOT2 GPATCH4 GPATCH8 GPS2 GRB2 GRHL2 GRHL3 GRN GRWD1 GSE1 GTF2E2 GTF2F1 GTF2F2 GTF2H2 GTF2IRD2 GTPBP1 GTPBP10 GTPBP4 H1-0 H1-10 H1-7 HADHB HAND1 HAND2 HAT1 HBP1 HCFC1 HDAC1 HDAC10 HDAC11 HDAC3 HDAC4 HDAC5 HDAC6 HDGF HEATR1 HEATR6 HELLS HELQ HELZ2 HERC5 HES2 HESX1 HEY1 HEY2 HEYL HFM1 HHEX HIF1A HIF3A HINFP HK1 HK2 HLA-DQB1 HLA-DQB2 HLA-DRB3 HLF HLX HMBOX1 HMG20A HMG20B HMGA1 HMGB1 HMGB2 HMGB3 HMGB4 HMGN1 HMGN2 HMGN5 HMX2 HNRNPA0 HNRNPA1 HNRNPA2B1 HNRNPA3 HNRNPAB HNRNPC HNRNPCL1 HNRNPD HNRNPDL HNRNPF HNRNPH1 HNRNPH2 HNRNPH3 HNRNPK HNRNPLL HNRNPM HNRNPR HNRNPUL1 HOMEZ HOPX HOXA1 HOXA10 HOXA2 HOXA3 HOXA5 HOXA6 HOXA9 HOXB1 HOXB13 HOXB5 HOXB6 HOXB7 HOXB9 HOXC10 HOXC11 HOXC4 HOXC9 HOXD10 HOXD12 HOXD3 HP1BP3 HR HSD17B10 HSF1 HSF2 HSF5 HSP90AA1 HSP90AB1 HSPA1A HSPA8 HSPA9 HSPBAP1 HSPD1 HTATSF1 HTR7 ID1 ID2 ID3 IFI16 IFIH1 IFIT2 IFIT5 IGF2BP3 IKZF1 IKZF2 IKZF3 IKZF5 ILF2 ILF3 IMMT IMP3 ING2 ING4 ING5 IPO5 IQCN IRF2 IRF3 IRF4 IRF5 IRF6 IRF8 ISG20L2 ISL1 ISX ISY1 JARID2 JMJD4 JMJD6 JUN JUNB KAT2B KAT5 KAT7 KCMF1 KCTD12 KDM1A KDM2B KDM3A KDM3B KDM4B KDM4C KDM4D KDM6A KDM8 KHDRBS2 KHDRBS3 KIF1C KIN KLF10 KLF11 KLF12 KLF15 KLF17 KLF3 KLF4 KLF6 KLF7 KLF9 KLHDC3 KMT2E KMT5B KNOP1 KPNA2 KRR1 KRT18 KRTAP5-9 KTN1 KYAT3 LARP1 LARP1B LARP4 LARP4B LARP6 LARP7 LAS1L LBR LCOR LCORL LDHA LDHB LDHC LDHD LEF1 LGALS3 LHX4 LHX5 LHX6 LHX8 LHX9 LIN28A LIN28B LLPH LMX1A LMX1B LRP1 LRPPRC LRRC59 LSM1 LSM10 LSM11 LSM14A LSM14B LSM2 LSM3 LSM4 LSM5 LSM6 LSM7 LTA4H LUC7L2 LUC7L3 LYAR MAEL MAFG MAGOH MAK16 MAMSTR MAP3K12 MAP3K20 MAP4 MAPRE1 MATR3 MAX MAZ MBD3 MBD4 MBNL1 MBNL2 MBNL3 MCAT MCM2 MCM7 MDH2 MECP2 MED1 MED15 MED17 MED4 MEF2A MEF2B MEF2C MEF2D MEIS2 MEN1 MEOX1 MEOX2 MEPCE MESP1 MESP2 METTL16 MEX3D MFAP1 MGMT MIER1 MIER2 MIF4GD MITF MIXL1 MKRN2 MKRN3 MKX MLLT3 MLLT6 MLX MLXIP MNT MORF4L1 MORF4L2 MOV10 MPHOSPH10 MPO MRM1 MRM3 MRPL28 MRPL39 MRPL44 MRPL54 MRPS17 MRPS21 MRPS23 MRPS26 MRPS31 MRRF MRTFA MRTFB MRTO4 MSC MSI2 MSX2 MTA1 MTA2 MTA3 MTDH MTERF1 MTF1 MTHFSD MTNR1A MTO1 MTPAP MTREX MXD1 MXD3 MXD4 MXI1 MYBL1 MYCL MYCN MYEF2 MYF6 MYH9 MYNN MYOCD MYOG MYT1 MZF1 NAA15 NAA38 NAF1 NANOGP8 NAP1L1 NAP1L2 NAP1L3 NASP NAT10 NCBP1 NCBP2 NCOA1 NCOA2 NCOA3 NCOR1 NDUFV3 NELFCD NELFE NEUROD1 NEUROD6 NEUROG1 NEUROG3 NFAT5 NFATC1 NFATC3 NFE2 NFE2L1 NFE2L2 NFIA NFIB NFIC NFIL3 NFIX NFKB1 NFRKB NFYA NFYB NGDN NGRN NHLH1 NHP2 NIFK NIP7 NIPBL NKAP NKRF NKX2-5 NLRP11 NMD3 NME1 NOC2L NOC4L NOL10 NOL11 NOL12 NOL6 NOL7 NOL8 NOLC1 NONO NOP14 NOP16 NOP2 NOP53 NOP56 NOP58 NOSIP NOVA1 NPAS2 NPM1 NPM2 NPM3 NR0B1 NR0B2 NR1D1 NR1D2 NR1H2 NR1H3 NR1H4 NR1I2 NR1I3 NR2C1 NR2C2 NR2E1 NR2E3 NR3C1 NR3C2 NR4A1 NR4A2 NR5A1 NR5A2 NRF1 NSA2 NSD1 NSD3 NSUN2 NSUN5 NTPCR NUCKS1 NUCLEOLIN NUDT16L1 NUDT21 NUFIP1 NUP42 NUSAP1 NVL NXF1 OASL OIP5 OLIG3 ONECUT2 OPN4 OSR2 OTUD4 OTX1 OTX2 OVOL1 OVOL2 P4HB PA2G4 PABPC5 PABPN1 PADI4 PAGR1 PAM PARN PARP12 PATL1 PAX3 PAX4 PAX6 PAX7 PAX8 PAXIP1 PBRM1 PBX2 PBX3 PBX4 PCBP1 PCBP2 PCBP3 PCBP4 PCDH20 PCDHGA9 PCF11 PCGF2 PCGF6 PDAP1 PDE1B PDE1C PDE3A PDE3B PDE4B PDE4C PDE4D PDE6A PDE6B PDE6G PDE7A PDIA3 PDIA4 PDS5B PEBP1 PEF1 PEG10 PER1 PER3 PES1 PFKL PFKM PFKP PFN1 PGAM2 PGK1 PGK2 PHB1 PHB2 PHC1 PHC2 PHF21A PHF5A PHF6 PHF8 PIKFYVE PIN4 PITX1 PITX2 PIWIL1 PIWIL2 PIWIL4 PKM PKNOX1 PLEK PLEKHA4 PLXNA1 PLXNA4 PMS1 PNN PNO1 PNPT1 POGK POGZ POLD1 POLDIP3 POLE3 POLE4 POLR1G POLR2A POLR2B POLR2G POLR2L POLRMT POP1 POP7 POU2F1 POU2F2 POU4F3 POU5F1 POU6F1 PPAN PPARA PPARD PPARG PPARGC1B PPHLN1 PPIA PPIB PPIC PPID PPIE PPIG PPIL4 PPM1G PPP1CC PPP1R10 PPP2R3B PPRC1 PRB3 PRB4 PRDM1 PRDM10 PRDM14 PRDM15 PRDM4 PRDM7 PRDX1 PREB PRKRA PRMT1 PRMT6 PRMT7 PRMT8 PRP4K PRPF3 PRPF31 PRPF38A PRPF38B PRPF40A PRPF6 PRR3 PRRC2B PSMC1 PSMD12 PSMD4 PSPC1 PTBP1 PTBP2 PTBP3 PTCD1 PTCD2 PTCD3 PTGDS PTPN1 PUF60 PUM1 PUM3 PURA PURB PURG PUS7 PWP2 PYM1 QKI R3HDM1 R3HDM2 RACK1 RAD18 RAD54L RADX RAG1 RALY RALYL RAMAC RAN RAPGEF3 RAPGEF4 RAPGEF5 RARA RARB RAVER1 RB1 RBBP4 RBBP6 RBBP7 RBFOX1 RBFOX2 RBM10 RBM11 RBM12 RBM12B RBM14 RBM15 RBM15B RBM18 RBM19 RBM22 RBM23 RBM24 RBM25 RBM26 RBM28 RBM33 RBM34 RBM4 RBM41 RBM42 RBM45 RBM46 RBM47 RBM4B RBM5 RBM6 RBM7 RBM8A RBMS1 RBMS2 RBMS3 RBMX RBMX2 RBMXL2 RBMY1A1 RBMY1F RBPJ RBPMS RBSN RC3H2 RCC1 RCOR3 RDM1 RDX RECQL RECQL5 REL RELA RELL2 REPIN1 REST REXO4 RFX2 RFX3 RFX4 RFX5 RFX6 RFXANK RGS11 RGS6 RGS7 RGS9 RHOXF1 RHOXF2 RIOX2 RLF RNF113A RNF113B RNF114 RNF125 RNF138 RNF166 RNF2 RNF20 RNF213 RNF34 RNF40 RNPC3 RNPS1 ROCK2 RORA RORC RPA2 RPA4 RPF1 RPF2 RPGR RPL17 RPL27A RPL35A RPL36 RPL36A RPL37A RPL5 RPN1 RPP25 RPP30 RPS19BP1 RPS21 RPS27L RPS28 RPS6KA5 RPUSD2 RPUSD3 RPUSD4 RRP1 RRP12 RRP36 RRP7A RRP8 RSRC2 RTCB RTF1 RTL3 RTN4 RTRAF RUVBL1 RUVBL2 RXRA RXRB RXRG RYBP S100A16 S100A4 SAFB SAFB2 SALL2 SALL4 SAMD4B SAMSN1 SAP18 SARNP SART3 SATB1 SATB2 SBDS SCAF4 SCAF8 SCAPER SCG3 SCMH1 SCML4 SEC23IP SEC61B SEC63 SECISBP2L SELENOH SEMA4A SEPTIN1 SEPTIN10 SEPTIN3 SEPTIN4 SEPTIN5 SEPTIN6 SEPTIN7 SEPTIN8 SEPTIN9 SERBP1 SERPINH1 SET SETBP1 SETD3 SETD4 SETD5 SETD6 SETDB1 SETDB2 SF1 SF3A1 SF3A3 SF3B2 SF3B4 SF3B6 SFPQ SHOX2 SHPRH SIM2 SIRT1 SIRT4 SIX1 SIX2 SIX4 SKIC2 SKIL SLBP SLC16A3 SLC22A4 SLC25A11 SLC25A5 SLC39A10 SLC3A2 SLIRP SLTM SMAD1 SMAD3 SMAD4 SMAD5 SMAD9 SMARCA5 SMARCC1 SMARCC2 SMARCD1 SMARCD2 SMARCD3 SMARCE1 SMC1A SMC1B SMC3 SMG5 SMG6 SMG7 SMNDC1 SMYD1 SMYD2 SMYD3 SMYD4 SNAI1 SNAI2 SNAI3 SND1 SNIP1 SNRNP35 SNRNP40 SNRNP70 SNRPA SNRPA1 SNRPB SNRPB2 SNRPC SNRPD1 SNRPD2 SNRPE SNRPF SNRPG SNRPN SNW1 SOHLH2 SORBS2 SOX10 SOX14 SOX15 SOX2 SOX30 SOX5 SOX6 SOX7 SP1 SP100 SP110 SP140 SP2 SP3 SP4 SP6 SPATS2 SPATS2L SPDEF SPEN SPIB SPIC SPOUT1 SPTBN1 SRBD1 SRCAP SREBF1 SREK1 SRFBP1 SRP14 SRP19 SRP54 SRPK1 SRPK2 SRPRA SRRM1 SRRT SRSF1 SRSF10 SRSF11 SRSF12 SRSF2 SRSF3 SRSF4 SRSF5 SRSF6 SRSF7 SRSF8 SRSF9 SSBP1 SSH2 SSH3 SSRP1 ST18 STAT1 STAT2 STAT3 STAT4 STAT5A STAT5B STAT6 STAU1 STAU2 STIP1 STRAP STXBP1 SUB1 SUCLG1 SUGP2 SUMO1 SUPT4H1 SUPT5H SUPT6H SUPV3L1 SURF6 SUV39H1 SUV39H2 SUZ12 SYF2 SYNCRIP TADA2A TAF15 TAF6L TAL2 TARBP2 TARDBP TAX1BP1 TBCA TBL1X TBL2 TBL3 TBR1 TBX10 TBX15 TBX18 TBX20 TBX22 TBX3 TBX6 TCEAL8 TCERG1 TCF12 TCF19 TCF25 TCF3 TCF4 TCOF1 TCP1 TDRD10 TDRD3 TDRD9 TDRKH TEAD1 TEAD2 TEAD3 TEAD4 TEF TEFM TENT5A TERB1 TERF1 TERF2IP TES TFAM TFAP2A TFAP4 TFB1M TFB2M TFCP2 TFDP1 TFDP2 TFDP3 TFEB TFEC TFRC TGIF1 TGIF2 TGIF2LX TGIF2LY THAP1 THAP10 THAP11 THAP12 THAP2 THAP4 THAP5 THAP6 THAP7 THAP8 THRA THRAP3 THRB THUMPD1 TIA1 TIAL1 TIGD4 TIGD5 TIGD6 TIGD7 TIMELESS TIPIN TLX2 TLX3 TMPO TMSB4X TNP1 TNRC6A TNS1 TOE1 TOP3B TOX TOX2 TOX4 TP53 TP63 TP73 TPD52L2 TPI1 TPT1 TRA2A TRAFD1 TRAP1 TRIM23 TRIM25 TRIM28 TRIM32 TRIM56 TRIP6 TRIT1 TRMT1 TRMT1L TRMT2A TRPS1 TRUB2 TSC22D1 TSC22D2 TSC22D3 TSC22D4 TSHZ3 TSLIG3A TSLIG3B TSNAX TSR1 TUT1 TUT4 TUT7 TWF2 TXN U2AF1 U2AF1L4 U2AF2 U2SURP UBAP2L UBC UBE2K UBE2O UCHL5 UHMK1 UNKL UPF2 UPF3A UPF3B USF1 USF2 USO1 USP10 USP36 USP39 UTP11 UTP14A UTP15 UTP23 UTP25 UTP3 UTP4 UTY VAX2 VCP VCX VDR VENTX VIRMA VPS72 VSX1 VSX2 WBP11 WDR3 WDR33 WDR36 WDR46 WDR5 WDR6 WDR75 WT1 WTAP XBP1 XPA XPO5 XRCC5 XRCC6 YBX3 YEATS4 YTHDC1 YTHDC2 YTHDF1 YTHDF2 YTHDF3 YWHAB YWHAE YWHAG YWHAQ YY1 ZBED1 ZBED2 ZBED4 ZBP1 ZBTB1 ZBTB10 ZBTB11 ZBTB14 ZBTB16 ZBTB17 ZBTB18 ZBTB20 ZBTB22 ZBTB24 ZBTB25 ZBTB26 ZBTB32 ZBTB35 ZBTB37 ZBTB38 ZBTB40 ZBTB43 ZBTB44 ZBTB45 ZBTB46 ZBTB47 ZBTB48 ZBTB49 ZBTB5 ZBTB6 ZBTB7A ZBTB7B ZBTB9 ZC3H10 ZC3H11A ZC3H14 ZC3H15 ZC3H18 ZC3H3 ZC3H7A ZC3H7B ZC3H8 ZC3HAV1 ZCCHC13 ZCCHC14 ZCCHC17 ZCCHC24 ZCCHC7 ZCCHC8 ZCCHC9 ZCRB1 ZDHHC11 ZDHHC19 ZEB1 ZEB2 ZFC3H1 ZFHX3 ZFP2 ZFP28 ZFP3 ZFP36 ZFP36L1 ZFP37 ZFP64 ZFP69B ZFP82 ZFP91 ZFPM2 ZFR ZFYVE26 ZGPAT ZHX1 ZHX2 ZHX3 ZIC3 ZIC4 ZIK1 ZIM3 ZKSCAN1 ZKSCAN2 ZKSCAN3 ZKSCAN4 ZKSCAN5 ZKSCAN7 ZKSCAN8 ZMAT1 ZMAT2 ZMAT3 ZMAT4 ZMAT5 ZMYM3 ZNF10 ZNF100 ZNF101 ZNF112 ZNF114 ZNF124 ZNF132 ZNF133 ZNF134 ZNF136 ZNF138 ZNF146 ZNF148 ZNF155 ZNF16 ZNF165 ZNF169 ZNF174 ZNF175 ZNF177 ZNF18 ZNF180 ZNF182 ZNF184 ZNF189 ZNF19 ZNF195 ZNF2 ZNF20 ZNF200 ZNF202 ZNF205 ZNF207 ZNF212 ZNF213 ZNF219 ZNF22 ZNF221 ZNF223 ZNF224 ZNF225 ZNF226 ZNF227 ZNF23 ZNF230 ZNF232 ZNF234 ZNF239 ZNF24 ZNF248 ZNF25 ZNF250 ZNF253 ZNF254 ZNF256 ZNF257 ZNF26 ZNF260 ZNF263 ZNF264 ZNF266 ZNF267 ZNF268 ZNF273 ZNF274 ZNF276 ZNF277 ZNF280A ZNF281 ZNF285 ZNF286A ZNF287 ZNF296 ZNF3 ZNF30 ZNF300 ZNF302 ZNF304 ZNF317 ZNF32 ZNF320 ZNF322 ZNF324 ZNF326 ZNF329 ZNF331 ZNF333 ZNF334 ZNF335 ZNF337 ZNF33A ZNF33B ZNF34 ZNF341 ZNF343 ZNF345 ZNF346 ZNF350 ZNF354A ZNF366 ZNF367 ZNF37A ZNF384 ZNF385A ZNF385B ZNF385C ZNF385D ZNF391 ZNF394 ZNF396 ZNF398 ZNF404 ZNF408 ZNF41 ZNF410 ZNF414 ZNF415 ZNF416 ZNF418 ZNF419 ZNF423 ZNF425 ZNF426 ZNF428 ZNF43 ZNF430 ZNF432 ZNF433 ZNF436 ZNF439 ZNF44 ZNF440 ZNF444 ZNF446 ZNF449 ZNF451 ZNF454 ZNF460 ZNF461 ZNF462 ZNF468 ZNF471 ZNF473 ZNF483 ZNF484 ZNF486 ZNF488 ZNF490 ZNF496 ZNF497 ZNF500 ZNF501 ZNF502 ZNF503 ZNF511 ZNF512 ZNF512B ZNF513 ZNF517 ZNF518A ZNF519 ZNF521 ZNF524 ZNF529 ZNF530 ZNF536 ZNF540 ZNF541 ZNF543 ZNF544 ZNF546 ZNF548 ZNF549 ZNF550 ZNF551 ZNF554 ZNF555 ZNF556 ZNF557 ZNF558 ZNF559 ZNF560 ZNF561 ZNF562 ZNF563 ZNF564 ZNF566 ZNF567 ZNF569 ZNF57 ZNF570 ZNF571 ZNF572 ZNF573 ZNF576 ZNF577 ZNF578 ZNF580 ZNF581 ZNF582 ZNF585A ZNF586 ZNF587 ZNF592 ZNF593 ZNF595 ZNF596 ZNF597 ZNF598 ZNF599 ZNF606 ZNF607 ZNF610 ZNF611 ZNF616 ZNF619 ZNF621 ZNF622 ZNF624 ZNF625 ZNF626 ZNF627 ZNF638 ZNF639 ZNF641 ZNF646 ZNF649 ZNF652 ZNF653 ZNF655 ZNF658 ZNF662 ZNF670 ZNF671 ZNF672 ZNF677 ZNF679 ZNF680 ZNF684 ZNF687 ZNF688 ZNF689 ZNF69 ZNF695 ZNF696 ZNF697 ZNF699 ZNF70 ZNF701 ZNF706 ZNF707 ZNF71 ZNF710 ZNF711 ZNF718 ZNF738 ZNF74 ZNF747 ZNF750 ZNF75A ZNF75D ZNF763 ZNF764 ZNF765 ZNF768 ZNF77 ZNF770 ZNF772 ZNF774 ZNF778 ZNF783 ZNF786 ZNF79 ZNF790 ZNF791 ZNF792 ZNF8 ZNF800 ZNF808 ZNF821 ZNF823 ZNF827 ZNF829 ZNF83 ZNF830 ZNF839 ZNF843 ZNF846 ZNF85 ZNF875 ZNF92 ZNF93 ZNF98 ZRANB2 ZRSR2 ZSCAN1 ZSCAN12 ZSCAN16 ZSCAN2 ZSCAN20 ZSCAN21 ZSCAN22 ZSCAN26 ZSCAN29 ZSCAN31 ZSCAN32 ZSCAN5A ZSCAN9 ZUP1 ZXDC ZYX ZZZ3
